Paper: PMC11565547
Source: Rummagene, which extracts columns of genes from supplementary tables. Genes are given as human symbols even where the study used another organism, and not in the table's order.

Column: main.nxml-Table_2-Unnamed_0
Genes (7): MYLK, CNN1, MYH11, MYL9, ACTA2, MGP, TPM1

Column: main.nxml-Table_2-Modules
Genes (17): CCN4, PRELP, PCOLCE2, FMOD, COL6A2, SULF1, HTRA1, SERPINF1, TAGLN, BGN, COL16A1, ITGA7, THBS2, TIMP1, TIMP3, IGFBP5, DCN

Column: main.nxml-Table_2-Unnamed_2
Genes (16): ESRP1, TXN, SCARB1, SIRPA, MME, ENG, BMP6, ANK3, ENO2, NCAM1, PAX8, EPCAM, PAX2, MCAM, THBS1, CXCL12

Column: main.nxml-Table_2-Unnamed_3
Genes (11): PLK4, CD44, DHFR, CENPF, CENPE, ECT2, KIF11, KIF18A, HMMR, LMNB1, CDK1

Column: main.nxml-Table_2-Unnamed_4
Genes (10): BRCA1, EGR1, AP1S2, HLA-E, CCL21, PLTP, HLA-DPA1, C1QB, C1QA, CRYAB

Column: main.nxml-Table_2-Unnamed_5
Genes (9): JAM3, CLU, CLDN5, PATJ, THBD, KLF2, DSP, OCLN, IL4R
